Paper: PMC2818660
Source: Rummagene, which extracts columns of genes from supplementary tables. Genes are given as human symbols even where the study used another organism, and not in the table's order.

Column: v1.xml-Table_2-Gene_ID
Genes (10): CDH1, EGFR, IGFBP2, MKI67, MUC1, PCNA, PTEN, PTTG1, STC2, TOP2A
